Gene lists read by software from the paper's tables and supplementary files (Rummagene). Names were converted to human gene symbols, whatever the organism studied; row order is not kept.

Genes (15): AKT3, BCL2L11, ELAVL4, HSP90AA1, NRAS, PIK3C2B, PIK3C3, PIK3R3, PRKCA, PRKCB, PTK2, PTK2B, RRAS, SHC1, SOS2
Column: 1753-6561-5-S9-S80.nxml--Gene
Caption: We next examined the **1**  Causal gene with tested p-valueAKT3BCL2L11ELAVL4HSP90AA1NRASPIK3C2BPIK3C3PIK3R3PRKCAPRKCB1PTK2PTK2BRRASSHC1SOS2

Paper: PMC3287921
